Source: Rummagene, which extracts columns of genes from supplementary tables. Genes are given as human symbols even where the study used another organism, and not in the table's order.

Genes (5): ACTB DLK1 FABP4 FASN LPL
Column: animals-10-00818.nxml--Primer_Name
Caption: FastStart Universal SYBR® Green Master (ROX) (Roche, Basel, Switzerland). The primers are shown in **Table 1**  Primer sequences used for qRT-PCRACTBPPARγDLK1FABP4C/EBPαFASNLPL

Paper: PMC7278844
